Paper: PMC12526889
Source: Rummagene, which extracts columns of genes from supplementary tables. Genes are given as human symbols even where the study used another organism, and not in the table's order.

Column: kiaf461.nxml-Table_1-Human
Genes (23): CENPC CENPH CENPI CENPK CENPL CENPM CENPN CENPO CENPP CENPQ CENPT CENPW CENPX DSN1 ITGB3BP KNL1 MIS12 NDC80 NSL1 NUF2 SPC24 SPC25 ZWINT
